Paper: PMC10321094 (part 13 of 15)
Gene lists read by software from the paper's tables and supplementary files (Rummagene). Names were converted to human gene symbols, whatever the organism studied; row order is not kept.

Column: final_pnc_supptables_bhad142.xlsx-Table_S14-Unnamed_194
Caption: HumanHap550 Genotyping BeadChip v1.1, Illumina HumanHap550 Genotyping BeadChip v3, and the Affymetrix AxiomExpress platform (**Supplementary Table 1**)  Click here for additional data file
Genes (111): CCND2, ZNF335, PINK1, MSH2, FLI1, CEP192, RNPC3, INPP5E, ALS2, MLH3, CKS2, TPRKB, TBK1, ECM1, UBR1, KLHL15, SIN3A, MAST1, ATP1A3, MLXIPL, FLVCR2, RFWD3, RSPO2, SNCAIP, ORC2, TOE1, CYFIP2, SMARCE1, EVI5, CDH9, TSEN54, TBC1D23, CNPY3, BNIPL, FRMD4A, ABCC6, MTRR, NAXD, BRPF3, AFF2, PHACTR1, FOXG1, SH3BGRL, VTI1B, GABRA1, DOCK11, EDA2R, COG2, SPAG9, CACYBP, EEF1A2, DNAJC3, NCAPG2, RRM2B, VANGL1, RFXANK, SPG7, C14orf119, IER5, CTNNB1, GRIN1, RAP1B, BMPR1A, ATCAY, XPA, MTFMT, KLF4, ELOC, ZNF711, SLC13A5, AMPD2, TAF15, HIKESHI, POMGNT1, EPCAM, FAM117B, BSCL2, MYH3, SMS, PIEZO2, NRAS, NELL1, CEP57, SLC22A5, FUS, HESX1, AP4M1, ITM2A, FA2H, FTL, KIF7, NDUFA10, CEP41, TNRC6A, ATM, MRPS34, COL18A1, CHMP2B, NMD3, TMEM138, TP53, KIF1A, SLC35A1, ARX, SPTLC1, AR, TSEN2, CTNND2, TRAK1, SLC39A14, DDX42

Column: final_pnc_supptables_bhad142.xlsx-Table_S14-Unnamed_195
Caption: HumanHap550 Genotyping BeadChip v1.1, Illumina HumanHap550 Genotyping BeadChip v3, and the Affymetrix AxiomExpress platform (**Supplementary Table 1**)  Click here for additional data file
Genes (113): NDUFS4, POLR3A, ARX, MRE11, CLGN, KIAA1549, LPIN3, ASNS, SORL1, POLR3B, ATP6V1E1, CCBE1, WASF3, SHANK3, TIMM50, ADAM22, SLC35A1, MSH3, UFC1, TBK1, PRKCG, COG8, SF3A1, CEP55, SLC19A2, NDC80, NECAP1, XPC, SLC45A1, TPP2, SLC33A1, MAPK10, ATM, MAP1A, DCHS1, FAM114A1, CSF1R, POLG, GRIN2A, FAN1, TRAK1, LIG4, COPA, ESCO2, FRAS1, FNDC5, ASPA, FLCN, PARD6B, ATP6V1A, ATL1, POMT1, NDUFAF4, SLC6A1, IFNAR1, GRHL3, MFSD2A, PORCN, TDP1, LIPT1, SMAD3, ACLY, SMARCB1, REEP1, LYRM7, MFSD8, AMPD2, WASF2, CTNND2, FAM135A, MOCS2, MPDU1, MPDZ, SPG11, ANK3, RND3, FA2H, CXXC5, SELENON, ZSWIM6, TNXB, NDUFAF6, SUCLG1, MTPAP, SPTBN4, LAMA2, SGCG, ADGRB1, EPG5, DNAJC5, NPC2, SLC16A1, NGLY1, COMT, POMP, CRX, NUS1, TNFRSF1A, DDRGK1, SNRNP27, GIGYF2, BTF3L4, VPS13B, CASD1, NEU1, RPE65, CCDC88A, PHACTR1, CNTNAP1, ELN, OTUD6B, ITM2B, CFAP298

Column: final_pnc_supptables_bhad142.xlsx-Table_S14-Unnamed_196
Caption: HumanHap550 Genotyping BeadChip v1.1, Illumina HumanHap550 Genotyping BeadChip v3, and the Affymetrix AxiomExpress platform (**Supplementary Table 1**)  Click here for additional data file
Genes (112): SOX2, ZCCHC17, SETBP1, CILK1, XKR4, KAT6A, MYH3, CALHM2, RRM2B, ARSL, HARS1, MYH7, PIEZO2, LOX, ZNF827, NPRL2, SDHA, NAXD, FLVCR2, ELN, CCND2, MTRR, PIK3R5, LMNB1, AP4B1, PRPH, VANGL2, JUN, ADGRB3, NDUFS8, SET, CORO1A, SLC1A4, TMEM107, CCDC88A, CNKSR2, B3GALNT2, TCF4, OFD1, STAMBP, LARS1, IGF1R, PHC3, ZSWIM6, PRKRA, SMN1, GBA2, MAP1LC3B, WDR4, SLC13A5, PRLR, FLII, RNASEH1, NALF1, SOX4, PPP1R12A, IYD, FGFRL1, CSPP1, NF1, ZFTA, MYCN, MAP2K1, CCN1, SMPD1, SLC2A3, GLCCI1, MASP1, DOLK, IL1RAPL1, CASK, MTFMT, TCN2, SLC6A8, PEX3, ZFR, CEP57L1, SLC2A1, FXN, SMAD4, NUSAP1, TBK1, NGLY1, ZIC1, PRX, ATL3, SPG11, FRAS1, NUP133, NUS1, SASS6, ST3GAL3, POLG2, LAMB1, TBL2, MTR, ITPR2, EPHB2, CA2, ATP1A3, FERMT2, POLR3A, NECAP1, DHX30, CLIC1, FUS, SUCLA2, FLVCR1, ACOX1, FTL, UFC1, VAC14

Column: final_pnc_supptables_bhad142.xlsx-Table_S14-Unnamed_197
Caption: HumanHap550 Genotyping BeadChip v1.1, Illumina HumanHap550 Genotyping BeadChip v3, and the Affymetrix AxiomExpress platform (**Supplementary Table 1**)  Click here for additional data file
Genes (115): ARHGAP1, PRKRA, FAM171B, REEP3, CHD1, APOE, MYG1, ERMARD, CEP55, B4GAT1, OPA1, COL6A1, EPG5, CNKSR2, RANBP9, CEP70, SET, ASIC1, NBN, PAFAH1B1, POLG, ZIC1, SLC45A1, ZDHHC6, CTNND2, SRGAP2B, ARCN1, RAB3GAP1, UBR1, MPHOSPH9, TBCD, SMARCC2, NDUFAF6, ATP13A2, SETBP1, SMPD1, LANCL1, GRIN2B, TLR4, SP9, ATP1A3, ATRX, EBP, TWNK, PPT1, TRAK1, CRB1, UBE2T, LIMK1, FGFR1, MTHFS, STIL, GALE, FLVCR1, SIX5, DAD1, RANBP1, PROS1, SNRPN, KLC2, HMGN4, CDON, CDC37, ARID4A, NDUFV2, ATP6V1E1, STT3B, PBK, TTI2, PRP4K, PRX, GABRB2, FANCI, TMEM106B, POMT1, RERE, KCNAB2, PRDM16, VAC14, KLHL15, LTBP3, UNC13A, TGFBR1, AMT, STAMBP, PRKCG, PEX3, MID1, CADPS2, RDH12, CEP290, RNASEH2A, ATP2B3, FTL, MPLKIP, LAMA4, SNCA, TBC1D23, TP53, NDUFA13, TUBB, POLG2, BCR, NDUFAF3, ZNF451, SLC7A11, CCDC88A, BRCA1, SAMHD1, B9D1, CEP63, FUCA1, NDUFA12, CLIC4, POLR3B

Column: final_pnc_supptables_bhad142.xlsx-Table_S14-Unnamed_198
Caption: HumanHap550 Genotyping BeadChip v1.1, Illumina HumanHap550 Genotyping BeadChip v3, and the Affymetrix AxiomExpress platform (**Supplementary Table 1**)  Click here for additional data file
Genes (111): SRSF11, TFG, ZFC3H1, MTHFS, CCDC88A, TGFB1, DNM2, XPA, ASAH1, SON, ARID2, OCRL, MRPL19, TMEM107, PRDX1, POLR3H, CORO1C, KIF7, NGLY1, PRNP, AHI1, NDUFAF6, SPARC, CLCF1, EEF1A2, TSEN54, NDUFS7, LHX1, KANSL1, SASS6, KIF1A, MSH2, SLC6A1, ARF1, SACS, PIK3R5, DNAJC3, TMTC3, BCS1L, AMT, G6PC3, FUS, ANXA11, RAD23B, FERRY3, ARB2A, ZIC1, TBCK, SMS, COL6A2, NACC1, UQCRQ, CAPNS1, CNTNAP1, PRKAR1B, YARS1, CLSPN, GABRB3, PPP6C, TDP1, TRAK1, CYB5A, POMGNT1, CEP290, TMEM106B, CDK5RAP2, MYH7, PCNA, LTAP1, AR, RERE, FKBP9, SGPL1, ARX, STAT2, CASK, OSGEP, OSTM1, CEP85, RAB18, ATM, AKAP13, RAB3GAP1, CCDC112, APP, LAPTM4B, SYNGAP1, RAI1, HARS1, SLC2A1, DGKH, MBD5, CRB1, MYF6, TUBGCP6, SLC19A2, POLG2, MAP2K2, FBLN5, ATP1A3, B3GAT2, PACS1, BCKDHA, CDC42SE2, VPS35, ATCAY, SLC17A5, BCAP31, ARFGEF2, ARMC9, RNASET2

Column: final_pnc_supptables_bhad142.xlsx-Table_S14-Unnamed_199
Caption: HumanHap550 Genotyping BeadChip v1.1, Illumina HumanHap550 Genotyping BeadChip v3, and the Affymetrix AxiomExpress platform (**Supplementary Table 1**)  Click here for additional data file
Genes (113): CDH2, TBCK, OPA1, NSD1, DLC1, CSDC2, TK2, ERLIN1, MSH2, RNASEH1, CTSF, ASS1, PER2, LARS1, RBMXL1, STXBP5L, SOD1, CDK5R2, OSGEP, DHX30, POLR1C, ARL3, SEMA3E, CNTRL, DLL3, C12orf76, CUX1, FBLN5, STIL, PEX3, TBCE, LSM14A, TMEM106B, CHEK2, GABBR2, FUS, SOX5, TMEM138, AGRN, SNCA, LEPROT, BMP1, SPATS2L, ZNF280B, NDUFAF3, NAXD, CCDC88C, CD59, SLC6A9, LAMB2, KCNT2, SNAP25, NIPSNAP3A, XPC, ARSA, CWF19L1, BRAF, MRPS27, MLH3, HTRA2, SMARCE1, FAM222B, TUBGCP6, NDUFB8, TCP1, PACS1, CDK5RAP2, CNTNAP1, MTRR, ATP1A3, CERS1, RNASET2, ERAP1, FANCM, BCKDHB, SPARC, CHD7, BSCL2, PRDX1, KAT6B, MFSD8, SYT2, TRAPPC11, PIGT, ATP1A1, B3GALNT2, ATP6V1A, ZIC2, RTL6, FYRD1, STX16, RBIS, PRPS1, FOXRED1, AFG2A, EPG5, ARVCF, FAN1, SPG11, YME1L1, CTNND1, ARMC9, RTTN, NOX4, PPOX, PPP2CA, SLC6A8, NGLY1, SSH2, PCNT, DNAJC16, RBBP8, UQCRQ

Column: final_pnc_supptables_bhad142.xlsx-Table_S14-Unnamed_200
Caption: HumanHap550 Genotyping BeadChip v1.1, Illumina HumanHap550 Genotyping BeadChip v3, and the Affymetrix AxiomExpress platform (**Supplementary Table 1**)  Click here for additional data file
Genes (109): TIMM50, SMS, NPAS2, DARS2, CEP135, DPM1, SSR3, NAXD, SUFU, DOCK1, PIK3R5, TGFBR2, PPP2R2B, RAB18, CDK13, PET100, JUN, SLC20A2, PHLPP1, EIF5, EIF4G1, PTCH2, PUM1, CHD7, SYAP1, CDV3, SLC25A12, SULT1C4, CIB2, KCNAB2, FLCN, FAN1, TREM2, PRR16, AGRN, SUCLA2, MRPS33, GTF2IRD1, MYH3, IGF1, BMP2, FOXRED1, SETD2, SLC16A2, NDUFAF3, FRMD4A, MYH11, EML1, COL6A3, CTDSPL2, PPP1CB, NDUFAF2, ST3GAL3, BRCA2, ATM, EPG5, PHF6, TSPAN14, RIOX1, MSH2, TIAM1, MAPK10, CCDC88C, CTBP1, COX6B1, LIMS2, NLGN4X, ZNF382, FAM3C, CUL1, ATP1A3, UQCRQ, MTHFS, GIGYF2, NKX6-2, ATP1A2, DNMT1, CIT, POLR3A, TMEM106B, INPP5E, COASY, CASK, DCLK2, SNAP25, CHMP2A, DESI1, MLH3, PRDM16, RNF135, POLG2, POMT1, NDN, IL17RD, IKBKG, AP3B1, WDR73, GRIA3, HTT, TARS2, GABRG2, SLC6A1, NR4A2, HBB, CD99, MVK, CEP290, CNKSR2, AP4E1

Column: final_pnc_supptables_bhad142.xlsx-Table_S14-Unnamed_201
Caption: HumanHap550 Genotyping BeadChip v1.1, Illumina HumanHap550 Genotyping BeadChip v3, and the Affymetrix AxiomExpress platform (**Supplementary Table 1**)  Click here for additional data file
Genes (104): VPS37A, SAMD9, OTUD6B, CTSD, DNAJC6, EP400, ZSWIM6, ABHD12, FAS, ZBTB11, CUTA, TRMT1, MIDEAS, MEGF10, CEP55, MTRFR, ARMH4, CHMP2B, ZNF506, VIPAS39, EPCAM, ARX, SAMHD1, SLX4, CTCF, POLR1C, NECAB1, DYNLT1, TTI2, SMO, TAPBP, AP4B1, GRIN1, NEFL, HTT, LRP4, TPM4, NUAK1, GRIN2D, NCBP2, FUS, NTNG1, PIEZO2, FANCM, STRN3, SSR2, PPP2CA, NDUFAF4, SMARCA2, TIMM50, FLNC, STX16, TIAM1, PPARG, TWNK, CTDP1, LPP, ATP6V1A, PPP2R2B, GABRA1, CNTNAP1, RNASEH1, ATL1, TMEM106B, FXN, MLXIPL, ARFGEF2, SCARB2, RNASEH2A, LIPT1, TGFBR2, ATP6V1B2, AP4E1, NDP, NGLY1, SLC19A3, B9D2, PKM, ZSWIM5, PMM2, CTNNB1, SYNJ1, DUSP6, GAB1, SLC13A5, CYRIA, ATM, CEP63, SMARCA4, CDC26, IDUA, DBF4, CEP95, ANKRD11, NADK2, NDUFS1, CIB2, MTFMT, CKAP2, DKK1, MLH3, PPP2R1A, ATP7A, EXT1

Column: final_pnc_supptables_bhad142.xlsx-Table_S14-Unnamed_202
Caption: HumanHap550 Genotyping BeadChip v1.1, Illumina HumanHap550 Genotyping BeadChip v3, and the Affymetrix AxiomExpress platform (**Supplementary Table 1**)  Click here for additional data file
Genes (108): YARS2, CEP152, MGAT4C, FARS2, RNF135, MEGF10, RAB3GAP1, PPP2R2B, COASY, AFG2A, CRX, ST3GAL5, SLC35A1, CNKSR2, TBK1, TMEM138, SUFU, UBE2T, TOR1A, DOLK, NDUFS2, TBC1D23, GBA2, NIPSNAP3A, POMGNT1, EDNRB, GJB6, MFSD2A, SNCA, PMP2, SMARCA4, CERS1, COL18A1, ZNF546, DMRTA2, DDX39A, RTTN, POLR1C, MFSD8, CTSF, SETD2, TCF7L1, HBB, POMT1, PRKRA, EDC3, FEZ1, NUBPL, RPIA, TREM2, SLC6A8, JPH1, B9D1, TOX3, SNAP25, SKI, CKAP2L, TMEM240, A2M, SMARCB1, POLR3A, OSGEP, STAG2, STT3A, ATP2B3, PINK1, ZNF148, SNX14, MTR, USP16, MAML2, PRC1, STX16, DNAI1, ECH1, SNIP1, CHD7, CNOT4, GAA, SLC19A3, ARSA, BMERB1, NIPBL, NDUFC2, GLUD1, SNRPN, ATP6V1E1, CDK2AP2, VPS37A, CDK2AP1, CYP20A1, ZSWIM6, MRPS34, BMP4, ARMC9, NDUFA1, MSH6, PFDN5, ANTXR1, GTF2I, FANCL, CCDC88A, APOE, DLL4, AMPD2, GPAA1, PHF6, ASNS

Column: final_pnc_supptables_bhad142.xlsx-Table_S14-Unnamed_203
Caption: HumanHap550 Genotyping BeadChip v1.1, Illumina HumanHap550 Genotyping BeadChip v3, and the Affymetrix AxiomExpress platform (**Supplementary Table 1**)  Click here for additional data file
Genes (107): JPH3, XPA, CTNND2, GBA2, RNF113A, OGT, NTNG1, CRBN, GRIA4, DEK, SETBP1, CHMP2B, SPTBN4, FUCA1, EDC3, PPP3CA, FUS, TMEM107, MYLK, KMT2B, FKRP, NUS1, FARSB, MEI1, SLC6A9, MPLKIP, CCT2, PRKRA, BMS1, MSH2, APOE, HDIP1, PRR11, DPM2, CITED2, NPHP3, NEK1, TPGS2, OSGEP, ATP1A3, MAP2K1, SYAP1, POMT1, POLR1C, SNX14, ACADVL, MGME1, TCF7L2, KCNAB2, EFCAB14, OTUD6B, TUBB, NDUFA2, TASOR, SLC18A2, BIN1, MUC1, PRRT2, TBL2, EPCAM, PSMB7, COL18A1, STS, A2M, CKAP5, MTMR6, ARX, USP8, ATP1A1, MTRR, EYS, PRKDC, RAB18, XRCC2, MYH7, IKBKG, ERH, PRNP, CCT5, ATP6V0A2, ANO3, SMARCC2, GSTP1, ZNF550, NFIA, MBD5, CGNL1, CHCHD10, ELAVL4, LIMK1, PPFIBP1, EHMT1, FLCN, MAP3K1, PMP22, VAC14, TMEM106B, SLC7A14, ALDH7A1, AP3B1, SLC35A1, RERE, CILK1, SNCA, COX10, TGFBR1, ARG1

Column: final_pnc_supptables_bhad142.xlsx-Table_S14-Unnamed_204
Caption: HumanHap550 Genotyping BeadChip v1.1, Illumina HumanHap550 Genotyping BeadChip v3, and the Affymetrix AxiomExpress platform (**Supplementary Table 1**)  Click here for additional data file
Genes (109): VAC14, MTHFR, ZSWIM6, COX15, ATR, SEMA3E, CRYAB, SNCA, MPLKIP, RERE, WDR45, WDR26, STUM, CTNNA2, SETD2, WWOX, DYRK1A, STAG2, PIGT, EED, APP, NDUFS7, POMGNT2, TRMT1, SYNPR, SMARCE1, GNB1, PPAT, FUS, EPB41L1, CEP57, ATP2B3, GABBR2, TMEM107, PDE7B, PMS2, TUBB, TCAP, TCTN2, POMGNT1, EPHA4, ZRANB2, STAU1, CLINT1, CKB, TSPYL4, LIG4, TJP1, TGFBR2, RAB3GAP1, HAAO, POLR3B, TXNRD2, RPAIN, DEAF1, NFE2L2, EMX2, SLC16A2, WDR19, OCLN, ATP1A2, SLC6A9, TBCK, WBP4, OGT, KCNAB2, MGME1, L3MBTL3, TNFRSF11A, GRM2, UBAC2, FAN1, FAT3, SMARCA4, PPP2CA, NHP2, SLC19A2, GULP1, ENO1, NSD2, XRCC4, SNCAIP, TBC1D23, RANBP1, NAGA, PRKAR1B, PSIP1, RAE1, SIN3A, NDUFS3, GJC2, AP3B2, HSD3B7, UNC13A, IL17RD, HSPD1, C2CD3, DEPDC1B, ACSL3, RPL36, FADS2, EML1, BMPR1A, SLC35A1, CHCHD1, STS, PRNP, RAI1, SNRNP35

Column: final_pnc_supptables_bhad142.xlsx-Table_S14-Unnamed_205
Caption: HumanHap550 Genotyping BeadChip v1.1, Illumina HumanHap550 Genotyping BeadChip v3, and the Affymetrix AxiomExpress platform (**Supplementary Table 1**)  Click here for additional data file
Genes (108): VRK1, UBXN4, NDUFA6, PPP2CA, LIPT1, TRIM37, PIGT, HTT, SLC25A22, FTL, CKS1B, MAP2K2, THRB, IDS, FXN, TMEM138, TDP1, SYT2, EPB41L2, SMARCE1, INPP5E, LARS1, B4GALNT1, DIAPH3, CDK5, XPR1, PTGES3, CDK13, MTRR, ADRB2, DNAAF9, HADHA, CILK1, MAPK10, GBA2, PPP2R1A, TBC1D23, FRMPD4, CTNS, CTSH, HARS2, BCL11B, CDK10, MFSD2A, TRIM32, COASY, ACTN4, AP3M1, ATP1A3, MTOR, BTBD10, ARL3, MBD5, POLR3B, TBL2, CEP135, RNASEH2B, ATP6AP1, TUBB, PSMA5, SEMA3E, SPTBN4, ICAM5, ARFGEF2, RILPL1, EOMES, RAI1, PDIA6, RPL5, ATRX, SMARCB1, CHCHD5, TMBIM6, POMGNT1, HES1, NFIX, CLK1, TM9SF3, RNF213, VPS35, FMR1, MTFMT, APC, ZSWIM6, CSF1R, ARSA, EXOC5, SKI, RAB3GAP1, TMEM240, GBA1, NDUFV1, PRNP, BMPR1B, DEAF1, EMX2, LARGE1, ZBTB20, CP, SLC35A3, FAT4, B9D2, RETREG2, STIL, PAX6, SLC1A2, COXFA4, GRN

Column: final_pnc_supptables_bhad142.xlsx-Table_S14-Unnamed_206
Caption: HumanHap550 Genotyping BeadChip v1.1, Illumina HumanHap550 Genotyping BeadChip v3, and the Affymetrix AxiomExpress platform (**Supplementary Table 1**)  Click here for additional data file
Genes (106): TMEM209, GIGYF2, CEP41, AP4B1, BAD, GABRA1, ZFX, CRADD, PAFAH1B2, FLVCR2, TRMT1, SLC20A2, FBLN1, AP3B1, GRIA3, FRMD4A, CTBP1, SLC6A9, ATP1A3, COPS2, PPP2R1A, FBLN5, NDUFAF6, EP300, PIGT, ATP7A, SUCO, WDR4, SLC19A2, APOE, WDR26, AR, MST1, KCNAB2, FHL1, CHSY1, ALDH7A1, PPP2R2B, PDLIM5, ANK1, VPS53, YWHAG, EML1, ACVRL1, CACNA1A, BUB1, ATP1A1, PPP3CA, PRPH, PPT1, CNKSR2, CKLF, PRDX1, GBE1, RPL9, PTTG1, GJC2, ERAP1, CDK13, TMEM138, SPAST, GABBR2, OSGEP, ASAH1, AFG2A, NEUROD2, AFF1, KCNN1, CPT2, IGF1R, KLLN, STX16, PTPRA, LARS2, POMT1, MAST1, FAXC, C2orf80, MLH3, CILK1, SENP5, NDUFA6, TDP1, ABHD12, KANSL1, TP53, VAC14, HOPX, FMR1, SON, GTF2E2, PRODH, IFRD1, AGRN, HADHB, PRKRA, CKS2, LARGE1, SLC25A19, RLIM, SLC25A12, WNT3, WBP2NL, HESX1, ACADM, TNS3

Column: final_pnc_supptables_bhad142.xlsx-Table_S14-Unnamed_207
Caption: HumanHap550 Genotyping BeadChip v1.1, Illumina HumanHap550 Genotyping BeadChip v3, and the Affymetrix AxiomExpress platform (**Supplementary Table 1**)  Click here for additional data file
Genes (102): PIEZO2, SNCA, ADAMTS1, PTPN22, COX8A, RAB18, PRRX1, RACGAP1, KAT6B, PPP2R5D, OCLN, ARHGDIA, SLC13A5, HAMP, ANK1, NF1, MTHFS, UQCRB, ZNF521, SEC24C, PRPF8, KCNAB2, SLC25A1, CLDN5, FAM120A, SLC1A4, CFL2, RPS18, RNF170, ASAH1, COX6B1, NAGA, SMARCC2, PEX11B, TNXB, ARL3, GABRA1, LHFPL3, ALAS1, ZFAND5, PINK1, BUB1B, AP4S1, DKK1, XRCC4, TMEM33, DNA2, MLXIPL, UQCC2, HSPB1, CCBE1, ETFDH, ANO3, PPP2R2B, FARS2, TOB2, SLC12A6, KIF1A, PPT1, PLAT, XPA, COX7B, UNC13A, AP4B1, RAI1, CLGN, MVK, GTF2IRD1, DCPS, RRM2B, ATP7B, MCOLN1, LIFR, CHST14, FUZ, UQCRQ, ARFGEF2, RNASEH1, POMT1, GOLGA7, PRPS1, RAB3GAP1, GABBR2, SLC1A2, ALS2, EIF4G1, PYGB, NDUFS4, AAAS, FDFT1, PPP2R1A, ABCC6, FBN3, EAF1, PRDM16, NDUFAF4, ELN, GRIN2D, CDK6, CEP15, ATP2B3, DOCK7

Column: final_pnc_supptables_bhad142.xlsx-Table_S14-Unnamed_208
Caption: HumanHap550 Genotyping BeadChip v1.1, Illumina HumanHap550 Genotyping BeadChip v3, and the Affymetrix AxiomExpress platform (**Supplementary Table 1**)  Click here for additional data file
Genes (104): FOXRED1, CLIC1, LAMP2, PLEKHG2, BRF1, AUH, ABAT, PIGT, AP3B1, FH, FBXO11, ADAMTS4, KY, FBXL2, SNRPN, SOD1, BRCA1, CMTM6, EMSY, MFSD8, FANCM, LRRTM2, GTF2I, XPC, DCPS, PLK4, GCDH, TMEM50A, SLC1A4, NPC2, EEF2, SETD2, LIMK1, SUFU, ADAM22, CCT5, SLC18A2, IDUA, GABRA3, CPT2, PRELID3B, HADH, KAT6A, PSAP, USP53, PRNP, PLLP, FERMT2, PRKG1, OCLN, FGF17, SLC1A2, SMIM8, MTOR, ZNF207, HSPH1, TDP1, SLC13A5, ZNF592, DNAJC9, RAB3GAP1, TRMT1, TBC1D23, APC, GRIA4, MYO5A, RUBCN, NTNG1, DCHS1, IFRD1, SCAPER, OFD1, ATP2B3, RPS23, PIGV, OSGEP, CCDC88A, RFC1, RAD51AP1, CRBN, SLC25A19, HEG1, ARVCF, NDUFA9, CSNK2A1, POLG, GPAA1, EXOSC10, KPNA3, VSIG2, COX10, PARN, NDUFA13, PHACTR1, KMT2D, TMEM138, C3orf70, ALG13, SMS, PAH, RHBDD2, OTUD6B, MPV17, STX16

Column: final_pnc_supptables_bhad142.xlsx-Table_S14-Unnamed_209
Caption: HumanHap550 Genotyping BeadChip v1.1, Illumina HumanHap550 Genotyping BeadChip v3, and the Affymetrix AxiomExpress platform (**Supplementary Table 1**)  Click here for additional data file
Genes (107): NBPF11, CNKSR3, APP, NPC2, IDUA, ATP1A3, TMEM107, KIF1C, SLC36A4, AP4E1, ANKS1B, ATR, UFM1, RAN, FAS, ABHD12, MSANTD2, TPM4, HSD17B10, GABRA1, MPZ, YLPM1, SLC18A2, VAC14, ZSWIM5, RAB18, TUBB2B, RNASEH1, GRIK2, POMGNT2, HTT, LYRM7, MARCKS, SEPSECS, SLC39A4, IKBKG, FBXO44, ATM, SELENON, PRPS1, NT5C2, ADAMTS9, APLP2, SETD2, FARS2, CNIH4, PPP3CA, TNPO3, UNC13A, ARSA, CREBBP, DTL, B3GALNT2, FUCA1, PIEZO2, HTRA1, HHAT, WWOX, ARFGEF2, COX15, PLEKHA1, LARGE1, CDK10, SUFU, MAP2K1, SMC3, OSTM1, ARLN, PDCD5, TDP1, CST3, UTRN, GRIN1, TARDBP, POR, HNRNPA1, AP4S1, NECAB1, AUH, IER3IP1, ARL3, PLOD2, PDE8B, VPS37A, TRIM37, NGF, POMGNT1, TP53, RPS28, GTPBP2, CTNNB1, PRDM16, NDN, AGO4, NDUFA10, MYO7A, NDUFS8, TMTC3, POFUT4, ANO3, PRX, WDR11, OFD1, SKI, CDK5RAP2, GNG3, CIT

Column: final_pnc_supptables_bhad142.xlsx-Table_S14-Unnamed_210
Caption: HumanHap550 Genotyping BeadChip v1.1, Illumina HumanHap550 Genotyping BeadChip v3, and the Affymetrix AxiomExpress platform (**Supplementary Table 1**)  Click here for additional data file
Genes (104): E2F2, ARHGAP26, LIAS, FAM168B, GJA1, RAI1, PPP3CA, TMEM106B, TDP2, DNAJC3, GOLGA8A, UNC80, BRAF, SUCLG1, ADCY4, NDUFB1, MYO9A, SCARB2, SLC2A1, OTUD6B, TSEN2, AP1S2, VAC14, RERE, TMEM138, NIN, NEFL, HCCS, MAGED1, SMARCE1, PON2, PINK1, TMEM127, SLC25A4, ITPR3, ATRX, CNN2, C5orf24, OSTM1, YWHAE, SLC20A2, COL12A1, CTSD, RAB18, SLC25A12, ANKRD11, PPP2R5D, SUMO3, GRN, SEPSECS, PIGV, IFI6, SNCA, TUBB2B, SMC3, PORCN, TRAM1, CNTRL, MBD5, NEDD4L, STIL, L1CAM, ERMARD, GABRA1, NDUFA2, NDUFAF4, SNRPN, MYCN, GRIN2A, RHEB, CSPP1, SETD5, SNAP25, SPG11, PRPS1, NDUFV2, PRNP, TKT, METAP2, ALDH7A1, ELN, GABRB1, SLC16A2, TRMT1, IARS2, RAB3GAP1, ZNF335, CP, FBXW7, ARCN1, STAG2, MYO7A, POMGNT1, SNCB, PSEN1, CNKSR2, CNTNAP2, RNASEH1, SLC1A2, SAMHD1, NUBPL, SKI, VIM, NUP214

Column: final_pnc_supptables_bhad142.xlsx-Table_S14-Unnamed_211
Caption: HumanHap550 Genotyping BeadChip v1.1, Illumina HumanHap550 Genotyping BeadChip v3, and the Affymetrix AxiomExpress platform (**Supplementary Table 1**)  Click here for additional data file
Genes (102): MAGEL2, CNKSR2, STMP1, JPH3, CSPP1, TWNK, KCNT2, RAB5B, SUCLA2, ASNS, YARS1, YWHAE, IKBKG, SYNGAP1, MYO10, MAP2K2, GBA2, TGFBR2, CWF19L1, CTNS, RUBCN, KANSL1, SLC25A4, KIF1C, SLC2A3, MLH3, RERE, RABEPK, WDR26, ZBTB11, UBE2A, ACTB, BRCA2, UFM1, ZNF335, AFAP1L2, STAC3, PCDHA5, TDRD3, RAD1, CRADD, TRIM26, PPIB, FARS2, GLUD1, ST3GAL3, PPP1R13B, ARL3, CISD2, SPR, BRD3, HS6ST1, STS, ZDHHC9, PHF6, CIBAR1, E2F3, MYD88, PIGV, WWTR1, TBK1, GABRB2, ATP1A2, NHS, PSEN2, B9D1, TREM2, YWHAG, CSTB, ARSB, IFITM3, COXFA4, SLC25A19, ARSA, SAMHD1, SKIC3, PORCN, SERBP1, CEP290, SOD1, ANGPT2, COX17, OSGEP, POLR3B, CTBP1, IFRD1, ARHGAP27, TDP1, OPTN, C2CD3, RAI1, TRAPPC11, ZNF592, COBLL1, FEZF2, ARMC9, TBL2, KDM1A, SKI, GRIN1, SLC25A1, CILK1

Column: final_pnc_supptables_bhad142.xlsx-Table_S14-Unnamed_212
Caption: HumanHap550 Genotyping BeadChip v1.1, Illumina HumanHap550 Genotyping BeadChip v3, and the Affymetrix AxiomExpress platform (**Supplementary Table 1**)  Click here for additional data file
Genes (98): RNASEH1, POLR3B, DCC, KLHL15, AGFG1, NEUROD4, TWNK, PRDX3, PLPPR4, RPL11, RHOBTB1, PTCD3, COX15, ARMC9, MTPAP, GABRA1, FUS, SYNJ1, TOE1, ATRX, POMGNT2, KDM5B, RPIA, SEC24C, RAB18, SORL1, LARS1, NEFH, PLK4, MTOR, TRAPPC12, MUC1, TARS2, SLC1A2, YBX3, FGF12, CCDC15, SH3GL1, CSTB, MPLKIP, SLC16A2, CCDC88A, NDUFAF3, EPHA4, SLC25A12, TIMP2, CEP104, GABRB3, E2F7, AASS, LDLRAD4, SRGAP2, SLC39A4, RRM2, SMO, CHD7, EP300, SLC2A1, TRIM37, ARF1, TMEM94, KY, PIGV, PDCD10, CISD2, AP4B1, SETD5, IL33, RNASEH2A, KIF1A, BCR, GMNN, APPL2, TRIM33, CTR9, RNASET2, NAGA, YY1, UBR1, NTNG1, MSH2, C8orf34, SNCA, FUZ, GRIN2B, CACNA1H, API5, MTM1, ARHGDIB, SCO2, SUFU, SOD1, COL13A1, TBK1, AP4M1, COLEC12, PIGT, GULP1

Column: final_pnc_supptables_bhad142.xlsx-Table_S14-Unnamed_213
Caption: HumanHap550 Genotyping BeadChip v1.1, Illumina HumanHap550 Genotyping BeadChip v3, and the Affymetrix AxiomExpress platform (**Supplementary Table 1**)  Click here for additional data file
Genes (104): CACNA1G, GABRA1, MYF6, CSTF1, ERMARD, ARCN1, MSH2, BCS1L, IGBP1, RUNDC3A, SUFU, RAPGEF4, EPG5, TRMT10C, OCRL, PHACTR1, PEX26, AGTRAP, HCRT, NTNG1, PIEZO2, DCLK2, SLC18A2, TWNK, PRKAR1A, PET100, PRPH, SH3TC2, FASTKD2, IL6ST, CSTPP1, MRPS31, TARDBP, RNASEH2A, BSN, ZFP36L1, SON, TKT, SMARCA4, MEIOB, ASNS, COLGALT1, DISP1, DEAF1, HADHB, CEP152, SRP54, COASY, NFIC, AR, KLHL28, GABRG2, PINK1, ENOSF1, PNRC2, TBK1, STS, TMEM240, CTC1, FAS, SH2B1, ARHGAP32, PRDM16, NUS1, MYO5A, MEGF10, POMGNT1, POLG2, FARS2, ARVCF, BBLN, ATP6V0A2, PLEKHG2, OPA3, SLC1A3, AKAP6, DLL3, COQ4, NPHP3, FAM111A, ARHGEF6, VCP, TRDMT1, SIN3A, NDUFA9, RTKN2, CPT2, ERLIN2, COX6B1, SRSF8, FGF13, PROM1, ERLIN1, MYO7A, SNCA, ST3GAL5, AIFM1, YWHAE, ARSA, ANKRD11, GABRD, GTPBP2, AP4B1, WDR26

Column: final_pnc_supptables_bhad142.xlsx-Table_S14-Unnamed_214
Caption: HumanHap550 Genotyping BeadChip v1.1, Illumina HumanHap550 Genotyping BeadChip v3, and the Affymetrix AxiomExpress platform (**Supplementary Table 1**)  Click here for additional data file
Genes (104): CTC1, POU3F4, FXN, GABRA3, LETM1, SLC9A1, FADD, VPS35, SPAG9, PTEN, ATP1A2, ALDOA, GRIN1, RSPO2, SLC39A4, DNAJC3, SEC24C, NACC1, ATP6V1A, ZNF682, ZNF365, FARS2, SMC3, CHD7, ADAMTSL1, GTPBP2, MSH6, ARNT, PRKAR1B, SLC20A2, RFTN2, SLC25A19, GABRG2, POLR3B, DCX, SKI, TTC17, CHEK1, SYT2, FMNL2, CDK5, AUH, INS, SHANK3, PAFAH1B1, LARP7, ARF1, ARID3A, NDUFB8, COMT, IGF1R, NFIA, INSIG1, CCBE1, CDK13, CCDC141, SERPINI1, SNCAIP, SERF2, CTDSPL2, JPH3, CELSR3, CACNA1A, SNCA, PET100, ATM, ARSL, PRDM16, ZFP36L2, UBQLN2, RERE, TSEN54, YWHAE, CASK, RAB3B, NEFL, PEX26, HES1, SNRPB, ASNS, POMGNT1, OCLN, PIEZO2, ESCO2, PRNP, SNAI2, YME1L1, HERC2, SOX10, SLC25A1, TCTN2, SLC19A3, SETBP1, NKAIN3, ST3GAL3, STIM2, SLC25A12, UGGT2, BRWD1, GAA, IFT52, LRIG2, YWHAG, KIF1C

Column: final_pnc_supptables_bhad142.xlsx-Table_S14-Unnamed_215
Caption: HumanHap550 Genotyping BeadChip v1.1, Illumina HumanHap550 Genotyping BeadChip v3, and the Affymetrix AxiomExpress platform (**Supplementary Table 1**)  Click here for additional data file
Genes (101): SLC2A3, PHC1, NFE2L2, OCLN, ENG, POMT1, CASP2, ARF1, KIF1C, EIF1AX, ATP1A1, CDK6, NUP133, OPA3, ARID2, TSNAX, MYD88, DHPS, DBF4, NACC1, CEP135, SNX14, ITGA2, ZNF536, PACSIN3, CCDC88A, MYH3, TK2, ARMC9, MMAB, ARL4A, UBE2T, NBPF15, SHANK3, MATR3, SLC7A14, C2CD3, IGF2, DYNC2I1, INPP5K, PEX26, ACLY, GBA2, ASAP1, SORL1, SPG11, FASTKD2, KMT5B, SMARCB1, GTF2I, ST3GAL3, MECR, HERC1, ATP2B3, VPS35, PABPN1, ATP6V1A, PUF60, BCAP31, SGO2, TMEM127, HEY1, SLC1A4, CACNA1B, ANXA1, RAI1, RSU1, CSNK2A1, EPHA4, MYO5B, GPM6B, EXOG, NEK2, CST3, TIMM50, SH3GL2, PRRT2, PLK4, TMEM138, RNF38, AP4B1, OTUD6B, COX4I1, MAP2K1, SOS1, CILK1, ZSWIM6, DPM1, MSTO1, NPC2, BCOR, MTFMT, MYOT, SON, GIGYF2, FNBP1L, PRNP, HNRNPUL1, MED23, FOXRED1, CSF1R

Column: final_pnc_supptables_bhad142.xlsx-Table_S14-Unnamed_216
Caption: HumanHap550 Genotyping BeadChip v1.1, Illumina HumanHap550 Genotyping BeadChip v3, and the Affymetrix AxiomExpress platform (**Supplementary Table 1**)  Click here for additional data file
Genes (102): LMBRD1, ST3GAL3, POLR3A, FRMD3, DKK1, FBXO11, YY1, EXOSC9, CNTNAP2, CTSD, IER3IP1, GABBR2, PIEZO2, POLR3B, TCTN3, ARSA, GTF2E2, PRKRA, CDK5, HOPX, BTD, TUG1, ARL5A, PHACTR1, ALS2, RAI1, BRAT1, SLC1A4, IFT52, PRPS1, SOX10, TOP1, CSPP1, EMX2, DNAJC5, ARVCF, NT5C2, ARID2, CACNA1C, SASH1, KIF1B, PAX6, CYFIP2, CNKSR2, LARP4, ARF1, ATP6V1E1, FLCN, ISCA1, ATXN2, PGGT1B, NDUFA10, PRXL2C, EIF2B1, AP4B1, VPS13A, NDUFS1, SORL1, ANXA11, LINGO1, FLVCR2, DHX36, SOD1, STAC3, MPDZ, PCCA, KBTBD4, HNRNPLL, ANKRD10, ZNF335, OTUD6B, LARGE1, PRPH, SPG11, ZFHX4, GBA2, SLC6A17, COX7B, TBC1D23, MYO7A, IFT74, TBCK, CHD7, CPNE2, ALG2, UFM1, BMPR1A, SMC2, PUF60, CTCF, GRIN2D, PRDX2, PRX, FMR1, ZSWIM6, DCP2, PTRH2, ITGA6, SH2B1, MGST3, IGF2, TRAPPC2L

Column: final_pnc_supptables_bhad142.xlsx-Table_S14-Unnamed_217
Caption: HumanHap550 Genotyping BeadChip v1.1, Illumina HumanHap550 Genotyping BeadChip v3, and the Affymetrix AxiomExpress platform (**Supplementary Table 1**)  Click here for additional data file
Genes (101): FADS1, KLHL15, SLC2A1, SREBF2, TDP2, NEU1, DNAJC3, ATP1B3, SMC4, ATP6V1A, IQSEC2, SELENOW, ARSB, MYO9A, LYRM7, JRK, MLYCD, OCRL, APOA1, ASNS, MAP2K2, SAMHD1, KLF6, NECAP1, TMEM240, SETD5, CEP41, FGFRL1, HIKESHI, STAG2, WDR26, POLR3B, CNKSR2, PNKD, CPNE8, ELOVL7, DDX39A, HMGA2, ACKR3, ETHE1, ALDH6A1, ZNF570, SLC13A5, PHACTR1, CCDC88A, ATP1A2, NDUFAF5, TBK1, EZH2, CTSF, ARPC1B, NUP133, MMACHC, NLRP3, HTT, CYFIP2, TRIM2, SOS2, COX8A, HSPA1A, SMARCC2, CTSH, CACNA1E, UQCC3, ZSWIM6, UBE2W, NDUFS1, DARS2, USP27X, MTTP, SLCO1C1, UNC80, UBE2T, ANKRD11, SGPL1, OCLN, PENK, LAMA1, NDUFS2, MAP2K1, SLC39A4, CAMKK2, NFASC, ARG1, POMT1, IFT74, YWHAH, PPP2R2B, CDCA7, ASPA, CDK6, DLX1, SNRPN, EFNB1, DKK1, GRHL3, MYH7, OSGEP, FRRS1L, ANXA2, BNIP3L

Column: final_pnc_supptables_bhad142.xlsx-Table_S14-Unnamed_218
Caption: HumanHap550 Genotyping BeadChip v1.1, Illumina HumanHap550 Genotyping BeadChip v3, and the Affymetrix AxiomExpress platform (**Supplementary Table 1**)  Click here for additional data file
Genes (94): KANSL1, PGRMC2, SIL1, ATAD3A, AP1G1, MYH3, FAM111A, CSTB, SGK1, MGST3, UBQLN1, LARGE1, DPM2, SLC2A1, PEX26, LIFR, ALS2, SLC25A1, NDUFS2, HAPSTR1, HIKESHI, P4HB, MANEA, EEF2, ARMC9, MAP2K2, SMARCA2, CEBPZOS, UNC80, ECHS1, NPC2, TMEM107, PRRT2, ATP1A3, LYRM7, ARPC2, POR, SYT3, MGME1, NAXD, TNXB, ATP1B2, MUC1, HSPA2, CYFIP2, CHCHD10, SLC12A1, AKAP5, WDR19, IGF1R, NODAL, SNRPB, SLC2A3, NEUROD2, FLVCR2, POMGNT2, CCT5, STAC3, SLC1A2, MRPS34, MTHFD1, FSTL5, NUS1, RB1CC1, CPLX1, CRB1, NFIX, CTSF, GABRB2, DNAJB6, PRKCG, AIP, DRG2, NBN, ASNS, CYP27A1, NDUFAF5, WAS, RRP15, PAFAH1B1, PCCB, CACNB2, DEK, ALDH7A1, STAMBP, LMNB1, MVK, CDK5RAP2, ZBTB11, ZMYND11, DCHS1, BAZ2B, RNPC3, CREB3L2

Column: final_pnc_supptables_bhad142.xlsx-Table_S14-Unnamed_219
Caption: HumanHap550 Genotyping BeadChip v1.1, Illumina HumanHap550 Genotyping BeadChip v3, and the Affymetrix AxiomExpress platform (**Supplementary Table 1**)  Click here for additional data file
Genes (96): NUP133, GUSB, SOX10, FARS2, AP3B2, TRIT1, DPYSL3, MAP3K20, SPTBN4, MSH2, ECM1, CHMP2B, ARPC3, SOX2, SYT5, SPAG5, CACNB4, POLR2B, ACAD9, SLC2A3, RAI1, TRAK1, XPA, NNT, PRPS1, KCNT2, PRDM16, SNCA, STIL, PIK3C3, SH3D19, LMBR1, COG8, ZFYVE26, SETBP1, PRNP, CCDC88A, EFHC1, FTO, CYFIP2, SLC16A2, BTK, GABRB3, TIMM50, RARS1, DKK1, CTBS, AP2S1, SELENOH, DENND1B, POMT1, ANKRD12, ARHGEF25, SLC33A1, NDUFS3, CDK5RAP2, GNA14, AXL, WIPF1, NCF2, ASAH1, CREBBP, PPP2R5E, GABBR2, AHI1, PRKAR1A, APEX1, HDAC8, RNPC3, GABRA3, PHC2, SLC1A3, SPG11, CPOX, SMARCE1, NAGA, BMPR1A, TRAPPC12, MYH11, CDC42, TBCK, PIMREG, SLC9C2, TOE1, OTUD6B, SUFU, DST, UBR3, SMIM30, AP4S1, HTRA1, B9D1, CMC2, MYRF, KIF7, EBP

Column: final_pnc_supptables_bhad142.xlsx-Table_S14-Unnamed_220
Caption: HumanHap550 Genotyping BeadChip v1.1, Illumina HumanHap550 Genotyping BeadChip v3, and the Affymetrix AxiomExpress platform (**Supplementary Table 1**)  Click here for additional data file
Genes (100): MTR, ID1, AP3B2, CTSF, CANX, TMEM151B, GABRA1, USP16, SIN3A, MST1, NONO, SMN1, TMEM107, NAGLU, RAB6A, SKIL, PPHLN1, DNAJC3, RAD54L2, SMARCA4, CPS1, GNB5, TRAK1, CTBP1, TXNRD2, ACVR2B, PABPN1, MUC1, FXYD6, TBCK, BRCA1, STAR, MMACHC, ATP7A, EEA1, CCNT1, ANKRD45, CDV3, NFKB2, BCKDHA, AIMP2, VPS13D, ASPA, VANGL1, CEP57, NECAP1, FANCD2, COPB2, TK2, MTHFR, NANS, TBL2, FANCI, ARPC4, UFC1, YWHAE, ATP13A2, KIF1C, GABRD, ANKRD50, BDNF, COX10, ARCN1, PUS1, ZNF365, SETX, ACAD9, PPP3CA, SKI, ASH1L, VPS41, CCN2, FARS2, DKK1, NUS1, LPP, GBA1, CHD7, BCHE, GALC, PRPS1, NPRL3, TDP1, DHX30, MTHFS, PPP1R17, DEPDC1, MTRES1, AGRN, AP3B1, CACNG3, SLC25A4, CNKSR2, MVK, SPC24, ZIC1, PRKAR1B, EPG5, FTL, SOX10

Column: final_pnc_supptables_bhad142.xlsx-Table_S14-Unnamed_221
Caption: HumanHap550 Genotyping BeadChip v1.1, Illumina HumanHap550 Genotyping BeadChip v3, and the Affymetrix AxiomExpress platform (**Supplementary Table 1**)  Click here for additional data file
Genes (93): MAPK1, MPLKIP, CACNG8, YY1, LAMB1, ARV1, ASPA, CCT5, APLNR, ZMPSTE24, SPC25, BRAF, AP3B2, FANCI, PLEKHG4, KIF1C, ARMC9, SMARCB1, ADCYAP1R1, SPRY1, COL9A1, EP300, EPG5, KANSL1, SLITRK2, MTM1, FASTKD2, RNASET2, ASAH1, NCF4, FYTTD1, EHMT1, MCM3AP, CA12, SLC18A2, SMARCA4, ZSWIM6, PRDX1, PIGT, CHMP2B, DEPDC1B, B9D1, GIGYF2, MTHFS, ATP6AP2, APBB2, NEMF, PRDM16, ZFR, LYRM7, NKX6-2, SEC63, SOX5, PEX3, EIF1AD, UFC1, BSCL2, ASCL1, LARS2, XRCC1, ARSG, IFI6, USP42, KYNU, ERBIN, LMBRD1, ARHGDIA, PRRT2, GBA1, CASK, CYFIP2, CYSTM1, VMA22, GABRB2, CHCHD10, INVS, BBS1, NDUFV1, GNB5, DARS2, ATP7B, CLINT1, CDK13, YWHAG, ATP1A3, PLK4, ATP6V1A, ATF3, SLC1A4, RNASEH1, EOGT, ZIC2, CAPN7
